Paper: PMC11301646
Gene lists read by software from the paper's tables and supplementary files (Rummagene). Names were converted to human gene symbols, whatever the organism studied; row order is not kept.

Column: fncel-18-1413843.nxml-Table_4-Antibodies
Genes (7): IL10, GFAP, PTPRC, MRC1, CD68, IL4, CD4
